Gene lists read by software from the paper's tables and supplementary files (Rummagene). Names were converted to human gene symbols, whatever the organism studied; row order is not kept.

Genes (6): CCL2, EGF, HAVCR1, IL18, LCN2, MMP9
Column: v1.xml-Table_1-Biomarker; v1.xml-Table_2-Biomarker

Paper: PMC5733707
